Paper: PMC12045937
Source: Rummagene, which extracts columns of genes from supplementary tables. Genes are given as human symbols even where the study used another organism, and not in the table's order.

Column: pzaf019.nxml-Table_2-Participant_No
Genes (11): BBS9, C12orf57, C2, C3, C4A, C5, C6, C7, C9, PLAC8, SUPT20H
